Paper: PMC11156583
Source: Rummagene, which extracts columns of genes from supplementary tables. Genes are given as human symbols even where the study used another organism, and not in the table's order.

Column: 41593_2024_Article_1634.nxml-Table_1-Gene
Genes (7): TSC1 TSC2 MTOR DEPDC5 RHEB AKT3 PIK3CA

Column: 41593_2024_1634_MOESM1_ESM.pdf-3-Unnamed_0
Genes (13): IL16 IL6 IL17A CXCL2 IL21 IL33 CCL2 IL22 IL17C CXCL10 CXCL1 CCL20 CCL3

Column: 41593_2024_1634_MOESM1_ESM.pdf-4-Unnamed_0
Genes (10): CXCL1 CXCL10 IL16 IL17C CCL2 CXCL2 IL17A IL33 CCL3 IL6

Column: 41593_2024_1634_MOESM3_ESM.xlsx-Fig_4f-Unnamed_1; 41593_2024_1634_MOESM3_ESM.xlsx-Extended_Fig_7c-Unnamed_1
Genes (6): CXCL2 CCL3 CXCL10 CXCL1 CCL2 IL6
